Paper: PMC5309316
Gene lists read by software from the paper's tables and supplementary files (Rummagene). Names were converted to human gene symbols, whatever the organism studied; row order is not kept.

Column: 12018_2016_Article_9226.nxml--Gene
Caption: ~40% of the PDB familial cases and in 10% of sporadic cases [39, 51]. p.P39**2**  SQSTM1 mutations identified in patients with classical PDBSQSTM11p13.3 (CSF1)18q21.33 (TNSFRF11A)OPTN7q33(NUP205)15q24.1(PML)8q22.3(DC-STAMP)TM7SF4CTHRC1RIN3ATG16L1ATG5ATG10ZNF687
Genes (9): CTHRC1, OPTN, ATG10, RIN3, ZNF687, ATG5, DCSTAMP, SQSTM1, ATG16L1
